Paper: PMC8093983
Source: Rummagene, which extracts columns of genes from supplementary tables. Genes are given as human symbols even where the study used another organism, and not in the table's order.

Column: JCMM-25-4326-s002.xlsx-immune-CD83
Caption: cohort by quantifying the enrichment levels of the 29 immune‐associated gene sets 29 (Table **S1**)  Table S1  Click here for additional data file
Genes (27): B2M, BACH2, BTLA, CCL16, CCL17, CCL5, CD1A, CD2, CD4, CD40, CD8A, CLEC4C, CMA1, CXCL10, DDX4, EVI2B, GPR146, HLA-E, IDO1, IFNG, IL12RB2, ITM2C, KLRC1, PDCD1, PMCH, PRF1, VSIR

Column: JCMM-25-4326-s002.xlsx-immune-LAMP3
Caption: cohort by quantifying the enrichment levels of the 29 immune‐associated gene sets 29 (Table **S1**)  Table S1  Click here for additional data file
Genes (25): BANK1, CCL22, CD19, CD1E, CD226, CD274, CD38, CD58, CD68, CXCL13, CXCR3, GZMA, HLA-A, HSD17B11, IFIT1, KLRF1, LAG3, LAIR2, MS4A2, PLAT, SELP, TBX21, TMPRSS6, TPO, VSIR

Column: JCMM-25-4326-s002.xlsx-immune-CCL1
Caption: cohort by quantifying the enrichment levels of the 29 immune‐associated gene sets 29 (Table **S1**)  Table S1  Click here for additional data file
Genes (22): AHR, BLK, CCND1, CD160, CD209, CD27, CD70, CD8B, CLEC5A, CTLA4, CTSC, CXCR5, GZMB, HLA-C, IFIT2, KDM6B, LGALS9, SMAD2, TAP1, TGFBR2, THEMIS2, TPSAB1

Column: JCMM-25-4326-s002.xlsx-immune-Unnamed_5
Caption: cohort by quantifying the enrichment levels of the 29 immune‐associated gene sets 29 (Table **S1**)  Table S1  Click here for additional data file
Genes (18): BTLA, CCL13, CD244, CD28, CXCL10, CXCL2, CXCR6, CYBB, GLYR1, ICOSLG, IFIT3, IL3RA, LAPTM4B, LGMN, MEGF9, PDCD1LG2, STAT4, TNFRSF9

Column: JCMM-25-4326-s002.xlsx-immune-Unnamed_6
Caption: cohort by quantifying the enrichment levels of the 29 immune‐associated gene sets 29 (Table **S1**)  Table S1  Click here for additional data file
Genes (16): CCL14, CD274, CD38, CD40LG, CD79A, CXCL13, FUCA1, GATA3, HLA-DQB1, ICOS, IRF7, MNDA, NECTIN3, PLAUR, SLAMF1, TFRC

Column: JCMM-25-4326-s002.xlsx-immune-Unnamed_7
Caption: cohort by quantifying the enrichment levels of the 29 immune‐associated gene sets 29 (Table **S1**)  Table S1  Click here for additional data file
Genes (17): AIM2, CD79B, CD80, CTLA4, CXCL9, F5, GPNMB, HLA-DQB2, ICOS, IL12RB2, IL26, IRF8, ISG20, NLRP12, RNF145, TGFBR3, TNFSF14

Column: JCMM-25-4326-s002.xlsx-immune-Unnamed_8
Caption: cohort by quantifying the enrichment levels of the 29 immune‐associated gene sets 29 (Table **S1**)  Table S1  Click here for additional data file
Genes (16): FCRL1, GNLY, HAVCR2, HLA-DQA2, HS3ST2, IL11RA, LILRA4, LTA, MMP7, MX1, NETO2, PADI4, PDCD1LG2, SLAMF1, TIGIT, TNFSF15

Column: JCMM-25-4326-s002.xlsx-immune-Unnamed_9
Caption: cohort by quantifying the enrichment levels of the 29 immune‐associated gene sets 29 (Table **S1**)  Table S1  Click here for additional data file
Genes (16): ADAT2, CCL11, CSF2, FCRL3, GZMB, HLA-DQA1, ICAM1, KLRD1, LAG3, LGMN, MX2, PHEX, SELL, TIGIT, TNFRSF18, TNFSF18

Column: JCMM-25-4326-s002.xlsx-immune-Unnamed_10
Caption: cohort by quantifying the enrichment levels of the 29 immune‐associated gene sets 29 (Table **S1**)  Table S1  Click here for additional data file
Genes (15): CD70, CHST2, HLA-A, HVCN1, IFNG, IL4I1, IRF4, LAIR1, MMP9, MX2, PLD4, RSAD2, TNFRSF25, TNFSF4, TRANK1

Column: JCMM-25-4326-s002.xlsx-immune-Unnamed_11
Caption: cohort by quantifying the enrichment levels of the 29 immune‐associated gene sets 29 (Table **S1**)  Table S1  Click here for additional data file
Genes (14): CTLA4, CXCL9, HLA-DMA, IL12A, IL33, PRKCQ, PTCRA, RALGPS2, TIGIT, TM4SF19, TNFRSF4, TNFSF10, TNFSF8, TNFSF9

Column: JCMM-25-4326-s002.xlsx-immune-Unnamed_12
Caption: cohort by quantifying the enrichment levels of the 29 immune‐associated gene sets 29 (Table **S1**)  Table S1  Click here for additional data file
Genes (9): ANXA1, CXCL12, FCRL5, HLA-DOB, ICOSLG, IL12B, NFE2L3, TNFRSF8, TNFSF9

Column: JCMM-25-4326-s002.xlsx-immune-Unnamed_13
Caption: cohort by quantifying the enrichment levels of the 29 immune‐associated gene sets 29 (Table **S1**)  Table S1  Click here for additional data file
Genes (8): CXCL10, HLA-DRB1, IRF1, KIR3DL1, LIMA1, SIRPG, TLR2, TNFRSF9

Column: JCMM-25-4326-s002.xlsx-immune-Unnamed_14
Caption: cohort by quantifying the enrichment levels of the 29 immune‐associated gene sets 29 (Table **S1**)  Table S1  Click here for additional data file
Genes (8): BMPER, CD86, HFE, IL1R2, LPXN, PLA2G2D, PRF1, TNFSF14

Column: JCMM-25-4326-s002.xlsx-immune-Unnamed_15
Caption: cohort by quantifying the enrichment levels of the 29 immune‐associated gene sets 29 (Table **S1**)  Table S1  Click here for additional data file
Genes (7): BMP8A, HLA-B, ICOS, IL2RG, ITGA2, PDCD1, STAT1

Column: JCMM-25-4326-s002.xlsx-immune-Unnamed_16
Caption: cohort by quantifying the enrichment levels of the 29 immune‐associated gene sets 29 (Table **S1**)  Table S1  Click here for additional data file
Genes (7): CCL5, CXCL11, HLA-DRB5, HSDL2, LAIR1, MX1, TBX21

Column: JCMM-25-4326-s002.xlsx-immune-Unnamed_17
Caption: cohort by quantifying the enrichment levels of the 29 immune‐associated gene sets 29 (Table **S1**)  Table S1  Click here for additional data file
Genes (6): HLA-DOA, HMOX1, HTATIP2, IL21R, LCK, TNFRSF8

Column: JCMM-25-4326-s002.xlsx-immune-Unnamed_18
Caption: cohort by quantifying the enrichment levels of the 29 immune‐associated gene sets 29 (Table **S1**)  Table S1  Click here for additional data file
Genes (6): CD276, FKBP1A, HLA-DPB1, IL17B, TNFSF15, TRAF3IP3

Column: JCMM-25-4326-s002.xlsx-immune-Unnamed_19
Caption: cohort by quantifying the enrichment levels of the 29 immune‐associated gene sets 29 (Table **S1**)  Table S1  Click here for additional data file
Genes (6): CD86, HLA-DRA, TIGIT, TIRAP, TNFRSF14, TNFRSF9

Column: JCMM-25-4326-s002.xlsx-immune-Unnamed_20
Caption: cohort by quantifying the enrichment levels of the 29 immune‐associated gene sets 29 (Table **S1**)  Table S1  Click here for additional data file
Genes (5): CCR8, IDO2, IL33, ILF2, MAL

Column: JCMM-25-4326-s002.xlsx-immune-Unnamed_21
Caption: cohort by quantifying the enrichment levels of the 29 immune‐associated gene sets 29 (Table **S1**)  Table S1  Click here for additional data file
Genes (5): CD276, CX3CR1, LILRB1, LTA, PTGES

Column: JCMM-25-4326-s002.xlsx-immune-Unnamed_22
Caption: cohort by quantifying the enrichment levels of the 29 immune‐associated gene sets 29 (Table **S1**)  Table S1  Click here for additional data file
Genes (6): CCR8, CD40, DOK2, HLA-F, SLC35F2, TNFRSF12A

Column: JCMM-25-4326-s002.xlsx-immune-Unnamed_23
Caption: cohort by quantifying the enrichment levels of the 29 immune‐associated gene sets 29 (Table **S1**)  Table S1  Click here for additional data file
Genes (6): CD6, HLA-G, IL21R, SCARB1, TNFRSF4, TNFSF12

Column: JCMM-25-4326-s002.xlsx-immune-Unnamed_24
Caption: cohort by quantifying the enrichment levels of the 29 immune‐associated gene sets 29 (Table **S1**)  Table S1  Click here for additional data file
Genes (6): AHCYL1, CD14, CSF3, HLA-DMB, PAG1, TNFSF14

Column: JCMM-25-4326-s002.xlsx-immune-Unnamed_25
Caption: cohort by quantifying the enrichment levels of the 29 immune‐associated gene sets 29 (Table **S1**)  Table S1  Click here for additional data file
Genes (6): BLNK, HHLA2, HLA-DPA1, LAX1, SOCS2, TNFSF4

Column: JCMM-25-4326-s002.xlsx-immune-Unnamed_26
Caption: cohort by quantifying the enrichment levels of the 29 immune‐associated gene sets 29 (Table **S1**)  Table S1  Click here for additional data file
Genes (5): BMP3, CD244, ETV7, IFIT3, PLEK

Column: JCMM-25-4326-s002.xlsx-immune-Unnamed_27
Caption: cohort by quantifying the enrichment levels of the 29 immune‐associated gene sets 29 (Table **S1**)  Table S1  Click here for additional data file
Genes (5): BCL2L1, CD274, CX3CL1, PIK3CD, RETNLB

Column: JCMM-25-4326-s002.xlsx-immune-Unnamed_28
Caption: cohort by quantifying the enrichment levels of the 29 immune‐associated gene sets 29 (Table **S1**)  Table S1  Click here for additional data file
Genes (5): BMP5, HAVCR2, IFIT2, RRAGB, SLAMF1

Column: JCMM-25-4326-s002.xlsx-immune-Unnamed_29
Caption: cohort by quantifying the enrichment levels of the 29 immune‐associated gene sets 29 (Table **S1**)  Table S1  Click here for additional data file
Genes (5): ACSL4, CD27, CXCR2, ISG15, XCL1

Column: JCMM-25-4326-s002.xlsx-immune-Unnamed_30
Caption: cohort by quantifying the enrichment levels of the 29 immune‐associated gene sets 29 (Table **S1**)  Table S1  Click here for additional data file
Genes (5): BTLA, CHRNA6, GPR171, OAS2, TNFRSF10D

Column: JCMM-25-4326-s002.xlsx-immune-Unnamed_31
Caption: cohort by quantifying the enrichment levels of the 29 immune‐associated gene sets 29 (Table **S1**)  Table S1  Click here for additional data file
Genes (5): BATF, BMP2, LGALS9, REL, XCL2

Column: JCMM-25-4326-s002.xlsx-immune-Unnamed_32
Caption: cohort by quantifying the enrichment levels of the 29 immune‐associated gene sets 29 (Table **S1**)  Table S1  Click here for additional data file
Genes (5): CXCL14, LAX1, OAS3, TBX21, TMIGD2

Column: JCMM-25-4326-s002.xlsx-immune-Unnamed_33
Caption: cohort by quantifying the enrichment levels of the 29 immune‐associated gene sets 29 (Table **S1**)  Table S1  Click here for additional data file
Genes (5): ADPRH, CCL28, CD2, CD28, CD44

Column: JCMM-25-4326-s002.xlsx-immune-Unnamed_34
Caption: cohort by quantifying the enrichment levels of the 29 immune‐associated gene sets 29 (Table **S1**)  Table S1  Click here for additional data file
Genes (5): CD48, CD53, CXCL3, PPARG, TNFRSF4

Column: JCMM-25-4326-s002.xlsx-immune-Unnamed_35
Caption: cohort by quantifying the enrichment levels of the 29 immune‐associated gene sets 29 (Table **S1**)  Table S1  Click here for additional data file
Genes (5): ANKRD10, BMP6, BST2, KLHL6, TNFRSF25

Column: JCMM-25-4326-s002.xlsx-immune-Unnamed_36
Caption: cohort by quantifying the enrichment levels of the 29 immune‐associated gene sets 29 (Table **S1**)  Table S1  Click here for additional data file
Genes (5): CCL21, CD274, CD40LG, OAS1, SLAMF6

Column: JCMM-25-4326-s002.xlsx-immune-Unnamed_37
Caption: cohort by quantifying the enrichment levels of the 29 immune‐associated gene sets 29 (Table **S1**)  Table S1  Click here for additional data file
Genes (5): ADORA2A, CASP1, CD40, CXCL9, NOX1

Column: JCMM-25-4326-s002.xlsx-immune-Unnamed_38
Caption: cohort by quantifying the enrichment levels of the 29 immune‐associated gene sets 29 (Table **S1**)  Table S1  Click here for additional data file
Genes (5): CCL23, LY75, PLA2G2A, SIT1, VTCN1

Column: JCMM-25-4326-s002.xlsx-immune-Unnamed_39
Caption: cohort by quantifying the enrichment levels of the 29 immune‐associated gene sets 29 (Table **S1**)  Table S1  Click here for additional data file
Genes (5): CD160, IFIT1, IL6, NPTN, TNFRSF4

Column: JCMM-25-4326-s002.xlsx-immune-Unnamed_40
Caption: cohort by quantifying the enrichment levels of the 29 immune‐associated gene sets 29 (Table **S1**)  Table S1  Click here for additional data file
Genes (5): CD44, CD79A, IFITM3, SSTR3, TNFRSF18

Column: JCMM-25-4326-s002.xlsx-immune-Unnamed_41
Caption: cohort by quantifying the enrichment levels of the 29 immune‐associated gene sets 29 (Table **S1**)  Table S1  Click here for additional data file
Genes (5): CD247, GRSF1, IL17RD, IL1RN, TNFSF18
